Paper: PMC9482877
Source: Rummagene, which extracts columns of genes from supplementary tables. Genes are given as human symbols even where the study used another organism, and not in the table's order.

Column: 41434_2022_360_MOESM3_ESM.xlsx-Sheet1-gene
Caption: the ocular organoid based on their transcriptomic profile (Figs. 2A, S3A and Supplementary Data **S2**)  Supplementary Data S2
Genes (757): KRT8, PDLIM7, DDAH2, RTN4, HLA-A, TNFRSF12A, EFNA3, ASS1, NTRK2, CKS1B, EIF3I, RPL7A, KRT17, SDC4, TIMM13, GABARAPL2, CHPF, TPM2, DUSP14, SFRP2, NDUFC2, COL1A1, S100A14, LSM5, RAB25, IDI1, RPS7, ATP5PO, HSBP1, CSPG4, UBE2S, RPL18A, HLA-C, EIF1, JTB, OST4, POSTN, TNNT2, ARL6IP1, RPL32, MT-ND4, CCNA2, MZT2B, TUBA1A, SUGT1, HSPD1, FOS, PLAAT3, HNRNPA2B1, SKP1, MND1, SERPINE2, PDIA3, LUM, IFI27L2, CDO1, KDELR3, TUBA1B, S100B, CALR, C1QTNF3, HNRNPDL, TUBB2B, COL1A2, FXYD3, RPL39L, CACNG1, FILIP1, CASQ2, PMAIP1, TRIM29, SELENOK, RPS9, TTN, CENPN, DNAJA1, MDK, ENO3, BIN1, AKR1B1, ACTB, MT-ND5, TSTD1, LGALS1, TXNIP, MAD2L1, YBX1, PLPP1, NNMT, MAP1B, EFNA1, NDUFAF3, IGFBP6, PKM, PTTG1, NTPCR, DEK, TSHZ2, SRSF5, TMEM134, SPCS1, DNAJB1, MZT1, MYBPC2, EMC10, SLC25A4, GPC3, PDGFRL, COL3A1, COL9A2, PDIA6, GHITM, H1-2, PTGFR, CDKN1C, RPL7, NME3, MCRIP1, PRSS23, PHLDA1, IFT20, TK1, TUBB, NICOL1, SGO1, COBL, TRIB3, BEX2, CALM3, COL14A1, AIMP1, CDCA4, H3-3B, PPA1, HSPB1, SERPINH1, NUCKS1, SELENOP, ACTG1, PGAM1, DDX5, RPS25, TMEM106C, ITGA10, MKI67, PDLIM1, LDAF1, H1-0, BTF3, COL11A2, MGST1, MSX2, COL12A1, CIRSR, TNNT1, TPBG, HNRNPK, CENPU, NDUFA13, CCT4, DSP, MIA, EIF1B, BCAM, S100A6, NDUFA3, ASPM, FDPS, RPL17, MATN3, VKORC1, CCDC80, MDH1, HMGB1, DST, MRPS6, SOX4, NEXN, MFAP2, P4HA2, SELENOM, TXNL1, CENPF, NTAN1, DAB2, SLPI, C1orf21, MAB21L2, MYH8, FKBP11, TNNI1, MARCKS, ATP1B1, ATP1B3, TKT, HNRNPA1, AURKB, COX8A, CALM2, BBLN, IL11RA, RPL5, MGP, RPL9, ID2, MEST, NHP2, TPX2, MATN1, ITM2A, POLE4, CLU, KIF5B, SPARCL1, PTMA, MYOG, TNNT3, RPL31, CFL2, TNNC1, RCN3, KDSR, SPARC, SSR3, PCOLCE, PA2G4, LSM4, NNAT, MYBPC1, DES, COL9A1, NDUFAF2, CTSC, DCN, UCHL1, APLP2, NUSAP1, CMC2, SELENOW, GPM6B, ARPP21, IER3IP1, EIF5A, KRT10, TM7SF3, GYPC, SNRPB, WWP2, IFITM3, YIPF2, SH3BGRL3, MYL1, CCNI, UQCR10, COL6A2, TYMS, POLR1D, IFI6, MT2A, CKS2, NMT1, PPIG, PEG10, ERLEC1, ENHO, GLUL, MYL5, RPL12, TMSB4X, SFN, APOE, TAX1BP3, TTR, C1orf54, HSPB7, TMSB10, OLFML2B, PCSK1N, TMED9, TNNC2, SPAG16, PAPPA, RPL18, SPATS2L, MYLIP, RPL39, HLA-B, CD59, MRLN, IFI16, APEX1, NDFIP2, KLHL41, KNSTRN, IFITM1, OLA1, PLP1, RHOBTB3, LMOD3, PTGDS, COL6A3, RPL29, MIF, EPS8, MT-CYB, CKAP2, RHEB, RPS2, KDELR1, PLTP, CPE, PSAT1, B2M, GCHFR, HMGN3, CSDE1, TAX1BP1, ETS2, LAMTOR4, NFKBIA, TMED10, TUBA1C, BSG, CAPN6, H2AZ1, FBL, RCN2, PDLIM3, MTCH1, PFDN4, PFN2, SEPTIN7, MYOZ1, CD9, HSPE1, NES, CAP2, SNRPN, RPL23, HLA-E, CRABP1, MT-CO1, MESD, SERPINB2, P4HA1, SCRG1, RBPJ, CAV3, S100A1, HSPA5, FMOD, MYL4, ISCU, LGALS3BP, GTSE1, RND3, EPHX1, DLK1, CKB, AKAP9, UBB, MYC, ARID5B, STAC3, RPL14, XBP1, YIF1A, ATP5F1B, MED30, OCIAD1, RAD21, TOP2A, DYNC1I2, MXRA8, EID1, NPC2, JUP, SLN, SNRPD3, NUPR1, KRT15, SERPINF1, MATN4, EEF1G, EIF2S2, RPL13, RTN3, ARL1, PRDX6, RPL10A, ATP6V0E1, RPS24, DYNLRB1, SNAI2, PCBD1, EIF5B, RPS3, SNORC, RPL4, GPNMB, PDLIM2, H2AX, FABP7, PPDPF, LMO4, FIBIN, PLPP3, GIPC1, COX17, BLCAP, CNN2, KLC3, TGIF1, A1BG, CXCL14, H2AZ2, EIF2S3, VCAN, GDF15, EIF3H, TFDP2, ASPN, N4BP2L2, ENPP1, COL19A1, SRP14, SARAF, NDUFV3, PHYH, TOMM20, KIF20B, RPS15, PTN, CENPW, RPS12, SAR1A, CDKN3, STMN1, IRF6, TECR, SERBP1, FAM177A1, DMPK, ITM2C, BEX3, RPS18, S100A2, SGO2, VMA21, TCF25, EIF4E2, NUCB2, PIMREG, RSL1D1, RPS16, GAMT, S100A4, CRYAB, CCNB1, COL5A2, PCLAF, RAD51AP1, CKM, ATP5MF, SEC61G, JUNB, COL5A1, FBLN1, HSP90AA1, NDUFAB1, GPC6, UBE2T, PKIB, SERPING1, PRELP, KRT5, PBK, CCT2, CALD1, TROAP, IMPDH2, ERP29, HMGB2, ARL6IP5, APOBEC2, IGFBP5, RPS15A, COL9A3, FXYD5, ANXA1, PRDX5, MTHFD2, STMP1, PAIP2, CYP1B1, EIF3L, S100A13, DDX21, RPL36, ALDOA, IGFBP4, YWHAE, MRPS21, YWHAQ, CDKN1A, SPINT2, ACTN2, ZNF106, RPS14, RPL26, MFAP4, RPL37A, ZFP36L1, GOLGA4, MYBPH, NUDCD2, EDIL3, NDUFA7, NDUFA6, TPD52L1, COL2A1, MYL6, GJD2, SLC38A2, GSN, SPC24, TUBA4A, CSRP2, CD44, RRM2, NOP53, OLFML3, NACA, SPINT1, SIX1, CCPG1, GADD45A, HIGD2A, FHL1, NEB, PERP, AP1S2, SVIL, UBL5, C1orf56, TPM1, DPY30, CKLF, FXR1, HSPB3, ACTC1, NDUFA1, AHSA1, MT-ND2, HJURP, RPS4Y1, RPL34, SMC4, MFGE8, GAPDH, COX20, RPL22L1, RPL36A, OAZ1, ELN, TMBIM4, CDC20, ITM2B, HERPUD1, EMC2, ENO1, LUC7L3, EMC9, PPIB, SLC3A2, COL11A1, COX5A, KPNA2, CCNB2, TCF4, LMAN1, PPIC, HSPB2, PFKM, RPAIN, OSR2, HMGN2, ANGPTL4, JSRP1, RPL24, TXN, COXFA4, TCEA1, H4C3, PRRX1, HMGA1, MYH3, RPS4X, DCTN3, HTRA1, MAP1LC3B, RAN, PITX2, LGALS3, EIF3E, CETN2, C1S, CDCA3, LAMA4, NINJ1, MORF4L1, RPL11, IGFBP7, CFL1, ESD, ABRACL, ID3, ARLN, DBI, DTYMK, JPT1, GGH, ATP5MC2, KRT14, DDX24, HAPLN1, VIM, ACAN, ID1, SRPX, PRSS35, UQCRC1, HSP90B1, EIF4A1, TIMP1, PRXL2A, BTG1, CSRP3, CNRIP1, RPL35, NOVA1, BAZ1A, DUT, EGFL6, MLLT3, MMP2, COXFA4L2, EFHC1, CCDC34, AK1, TUBB4B, PDPN, SERP1, MYDGF, DDX18, RPL3, SMPX, PRDX2, RPS3A, DYNLT1, MT-CO3, FN1, PEBP1, SVIP, FXYD6, BID, CAV1, DYNLL1, FTH1, COL21A1, SAT1, LPAR4, MYL12A, ERH, NDUFB10, UGP2, UQCRC2, C1R, SGCA, HNMT, SPRY1, FAM229B, PMP22, CENPA, CXADR, MEF2C, SRPX2, S100A16, TSC22D1, MT-ATP6, IFITM2, SMS, S100P, PDCD5, FBXO2, FRZB, CYSTM1, GPX7, APP, YBX3, TIMP3, RPL6, CNPY2, COL6A1, S100A11, WSB1, COL27A1, CDK1, SKA2, IMMP1L, CLDN6, RPL38, PRNP, PRC1, CD24, COX6A2, RPL13A, POLR2L, LY6E, PGK1, CRISPLD1, EPYC, SLC40A1, MXD3, CCN1, RACK1, TPI1, CTNNB1, SNRPG, RGS10, RPS17, OSTC, BIRC5, SON, LAMTOR5, NDUFB2, SET, ACTA1, MARCKSL1, SOD1, UBE2C, MT-CO2, HMGB3, BGN, CARHSP1, NMT2, MT-ND1, RPSA, KDELR2, B3GNT7, LHFPL6, AQP3, FCGRT, MYL11, OGN, PAPOLA, TNNI2

Column: 41434_2022_360_MOESM4_ESM.xlsx-Sheet1-gene
Caption: clusters of cells within the cerebral organoid based on their transcriptomic profile (Figs. 2C, **S3**)  Supplementary Data S3
Genes (788): AK4, RNMT, TPBG, ANP32E, RAB2A, EDNRB, ASAH1, KMT5A, ARL6IP1, S100A10, MAPT, CRYAB, HP1BP3, SMC4, LDHA, MSC, SCD5, CRTAP, RPS26, NQO1, GPX8, RPL14, MGST1, PRC1, RPL18A, LIPA, RPL24, ATAD1, HNRNPH1, QPCT, TFAP2A, SPC25, MASP1, LYPD1, SESN3, RPS8, SLC2A1, BUB3, CAV1, NUF2, H2AX, SCOC, IL11RA, PCLAF, TSPO, FXYD6, DIO3, KRT8, SEPTIN11, RAB11A, DDX18, MFAP4, ACTC1, FILIP1, PRELP, SCG3, CKB, COBL, ASPH, GTF2I, PGRMC1, CNN3, PDIA6, HMGB3, RTN1, TCEA3, SREK1IP1, PTBP2, NGFR, PMEL, GUK1, EVA1B, HM13, KIF23, RBFOX2, EMC10, PHLDA1, IL17B, TNNT2, FRZB, CYBA, KLHL41, TCEAL2, KANSL1, RPL13A, SEPTIN4, SSR4, TIMP2, CAV3, SELENOP, SYNGR1, WLS, SRPX, DEK, QKI, SIX1, MLLT3, H2AZ1, RAB3A, ELAVL3, CIAO2B, DLGAP5, CDH2, MYBPH, OSR2, ATAT1, GNG2, CRYL1, TM2D3, RPS19, STMN1, DLK1, SCG2, PPIC, FEZ1, TRH, PLP1, RPS12, CISD1, SMPX, MAP4, HES4, TNRC6B, C12orf57, RACGAP1, STC1, CCNI, MYH8, FKBP10, ANXA5, CENPA, LY6E, DPYSL3, TRMT112, IGFBP4, MARCKSL1, MDK, FGFR4, EFNB1, PTP4A1, NPM1, PRRX1, SLC25A5, INA, GCHFR, CLIC1, POLR2B, EEF1B2, TMSB15A, MPHOSPH8, CHRND, HEBP1, EMP3, NDUFS8, GPNMB, PRDX6, MT-CO1, PLAAT3, HMG20B, GNG5, TMEM14A, CFL1, S100A1, CDKN1C, STMN4, JUN, CANX, ECT2, PAFAH1B3, FXYD5, NDC80, NUPR1, H1-2, TET1, RPS15, TMEM230, P4HA1, CDCA3, ITM2A, TMED3, ELN, CPE, VCAN, SERINC1, MXRA8, KNSTRN, CRABP2, BLCAP, ORC6, KLF6, MMP2, DCN, SNCA, HNRNPA1, TNNT3, CDCA8, CCDC34, RASGEF1B, ACYP1, DDIT3, RPS18, UBA52, TUSC3, ACOT7, MFAP2, HJURP, ADM, CYCS, PRDX1, PFN1, CKM, CSRP3, MZT1, CFL2, CD164, INSIG2, FITM1, SERPINE2, IGFBP7, RPL28, GPC3, MYOG, GOLT1B, SRSF5, NSG2, SELENOW, CA2, CCNA2, SMARCD3, VDAC3, ATP6V0E1, RND3, CRABP1, YWHAG, TSC22D1, PTTG1, CDC20, FAU, BTF3L4, YIF1A, PCSK2, RPS13, IGF1, NELL2, CD24, COPE, COL3A1, ZRANB2, RPS27, GSTA4, SEC61B, NEFL, SERPINH1, CDK1, PDLIM4, BEX4, COMMD6, MYOD1, ZFP36L1, HILPDA, HES1, PPP1R1A, SGO2, RPS5, RPL30, RPS7, H4C3, NNAT, RAB32, DDIT4, SLN, MAGOH, HMGCS1, MAP1B, HNRNPA2B1, TPT1, LGI3, ZNHIT1, CETN2, VIM, MRLN, KIF20B, PCOLCE, SPARCL1, SPARC, ANXA6, PLK1, ENO1, ARPP21, RPL8, HSPB3, ACTG1, MGP, PTN, SH3BGRL, EBP, NME4, RPS4X, NEB, TMEM98, IFITM3, RPS16, CRB2, CD63, EEF1A1, OLFM1, LHX9, CXCL14, NINJ1, MT-CYB, FSTL1, SLC25A6, ATP1A3, RPLP0, SOX2, TMEM132A, TNFRSF12A, MLLT11, MSI2, FCRLA, FIBIN, RPS14, RPL12, HLA-A, BASP1, NRN1, ISLR, RPL39, GPM6A, MEST, ATP2A1, IGFBP5, RACK1, NSG1, CAP2, YIPF2, ATRX, EIF3G, MEF2C, RAD21, TTC9B, SEC61G, TRPM1, NUCKS1, FXYD7, ARPC3, CIMAP3, TECR, S100A11, RGS16, FBLN1, RPS2, NDFIP1, AP1S1, HMGB2, MT-ATP6, SOX9, MAD2L1, ITM2B, AURKAIP1, BOC, RSPO2, EIF4EBP1, COL5A2, PDLIM3, ROMO1, NDUFV3, PDCD5, RPLP1, COL1A1, RAC3, TACC3, QPRT, MYL11, SELENOS, ZNF106, CDKN3, UBL3, CHCHD10, PTPRZ1, RAPSN, RPLP2, CASQ2, NES, SH3BGRL3, MYL4, HSPB2, RGS10, BEX1, RPL6, UCHL1, EPC1, SUCLG1, CALM1, CCNB2, CHRNA1, RPL18, SELENOM, BGN, CHPF, PCSK1N, DDR1, RAB33A, MT-ND1, MT-ND2, RPS27L, FOS, NREP, RPL3, TOP2A, JUNB, PEA15, TMEM35A, TPI1, GPM6B, SERP1, CTSB, UBE2S, FABP5, CKAP2, FBXO7, UPF3A, NDUFAF3, LPAR6, YWHAH, RPS11, NEXN, KRT10, PHGDH, RPL10A, ASPM, RBMX, LITAF, UBE2C, BLVRB, CADM3, GAP43, ITM2C, TUBB2A, FAM162A, TRIB3, NEK2, ARL4A, RPL7A, S100B, TUBB, RAB38, SQLE, RPL27A, SOX4, BNIP3, CDO1, CALM3, MSMO1, APP, IFITM2, UCP2, IFT20, ANXA2, CELF1, DCTN3, NABP2, MACROD1, COL1A2, FBL, STMN2, RPS9, TUBB2B, TYRP1, SOX11, COL5A1, RPL4, ACTA1, CD9, CAPN6, YWHAZ, RHOC, BACE2, VEGFA, CTSC, MAP1LC3B, SVIL, SDC2, SERF2, RPS6, SLC16A3, PSAT1, KIF2C, CDC25B, TCF4, CCND1, TSPAN13, APLP1, SRPK3, TMEM38B, GAMT, RBX1, SPRY1, HSPA9, PITX2, NUSAP1, CKS1B, ID3, AURKB, DPYSL2, TROAP, NFIB, TNNI2, MYL9, UQCRQ, AOPEP, MPC1, ZFHX3, CYSTM1, GSN, HSPA5, TEAD4, CHCHD6, PRELID1, LMNB1, PDLIM5, RPS21, SLC3A2, MYH3, N4BP2L2, LAPTM4A, BTF3, HMGN2, RAB13, PIMREG, CKS2, TMSB10, TNNC2, UBE2T, TMCO1, DPP7, CHD9, APOE, HMGB1, MKI67, COL6A2, MLANA, LUM, TSPAN6, DNAJB1, CST3, JSRP1, HES6, TTYH1, PSRC1, TLCD3B, TCEAL7, C1QTNF3, PJA2, CENPW, DAD1, COX14, CRIP2, RCN1, FTL, TMPO, POSTN, BIRC7, OGN, OAZ1, PMP22, OSTC, TSPAN7, TNNT1, ZMAT3, DTD1, IFI6, TGIF1, RPS3, CD44, C1orf105, DCAF13, XBP1, KLHDC8B, GDAP1L1, STXBP1, COL6A1, SPTSSA, RPSA, MFSD12, GNG3, RAN, HMGN3, MITF, FBXO5, TUBB4B, RPL19, TPM1, HSPB1, TUBA1C, DYNC1I2, MDFI, TNNC1, TRIM2, OGA, SEZ6L2, GTSE1, CD99, PDIA4, KPNA2, TMX1, CCNB1, DCX, PLTP, PODXL2, CLU, TAGLN2, PDLIM7, B2M, PTGDS, TTR, TPM2, PAX6, RPS20, KDELR2, SELENOK, DES, RPL23A, CUTA, SFRP1, KIF22, EFHD2, BTG3, MSI1, SERPINF1, NHP2, BIN1, FAM241B, CXCR4, GLIPR2, ASPN, TCF7L2, MYL6B, USP18, ARPC1B, HLA-C, SGCA, CIB1, RPL5, ACTB, EEF1D, TYMS, SDCBP, LSM5, TPX2, VAMP2, LGALS3, KIT, PEBP1, CYTL1, KLC1, RPL35, MT-ND3, SAT1, MXD3, LBR, GPX4, UBE2V2, EIF5B, KIF5C, CDH15, TUBA1B, GYPC, ENO3, KRT18, PLOD1, ID1, WSB1, LMNA, RRM2, BNIP3L, NR2F1, MRPL55, KIF5B, HERPUD1, MLF1, CBX5, BHLHE40, FCGRT, BIRC5, SYPL1, NEFM, SNRPD2, MYMX, CALR, ATP5MC2, CDC42, TUBB6, LY6H, BCAN, TMBIM6, NICOL1, FNBP1L, RAC1, RPL13, RAB11B, TUT4, GLUL, PRKAR1A, RPS4Y1, BSG, FBXO2, YWHAQ, ATP6V0E2, HSPA1B, BTG1, SNU13, CALM2, PGK1, STAC3, COL9A3, TYR, MYOZ2, SCG5, JPT1, IL32, P4HB, TMEM160, RPS15A, SLC2A3, AGPAT2, LGALS1, GSTP1, SCD, DCT, BEX2, SSR2, H2AZ2, BBLN, HSP90B1, CHN1, MYL1, SFRP2, RPL22, TRPM3, MT-CO3, SIRT2, CRMP1, NDUFA5, NPC2, RASSF4, C1orf122, TUBA1A, TIMP1, DDX17, LMOD3, NOP53, ACTN2, RPL29, AKAP9, EIF1, PBK, RTN4, CALU, CST2, CENPF, GSTO1, MCL1, ZFPL1, WNT7A, TTN, ATRAID, PIR, CNTNAP2, ARLN, MT-ND4, TNNI1, GET1, AKR1B1, KIFC1, RPL27, POLR2C, SGO1, CCNA1, ARF4, RRBP1, VCAM1, AURKA, SNRPN, CDKN1A, ZNF428, FABP7, RPL10
